Paper: PMC13336878
Gene lists read by software from the paper's tables and supplementary files (Rummagene). Names were converted to human gene symbols, whatever the organism studied; row order is not kept.

Column: ADVS-9999-e76077-s002.pdf-2-Protein_Name; ADVS-13-e76077-s001.pdf-2-Protein_Name
Genes (30): NAA35 NFX1 KPNB1 MYOM1 YTHDF1 OPHN1 CDC42BPA SMARCC2 POLR2H NCAPG NIPSNAP2 PRKAA1 LUC7L3 PDF IPO9 WDR37 RBM33 SPTBN1 UFD1 SEC23IP PDS5A POLR2I ALDH2 WDR7 SHARPIN PRPF8 AGFG1 TMOD1 SMC2 CBX3
